Paper: PMC8979067
Gene lists read by software from the paper's tables and supplementary files (Rummagene). Names were converted to human gene symbols, whatever the organism studied; row order is not kept.

Column: Table4.XLSX-TableS4_Cellular_Interaction_Ne-From
Caption: Click here for additional data file
Genes (192): ADGRL1, ADORA1, ADORA2B, ADORA3, ADRB2, ALOX5, ANXA1, AXL, BMP7, BTC, C3, C5, C5AR1, CADM1, CADM3, CCL3, CCL3L1, CCL4, CCL4L2, CCL5, CCR10, CD226, CD44, CD46, CD52, CD6, CD72, CD74, CD96, CDH1, CMKLR2, COL10A1, COL11A1, COL14A1, COL16A1, COL18A1, COL19A1, COL1A2, COL21A1, COL22A1, COL24A1, COL26A1, COL27A1, COL28A1, COL2A1, COL4A1, COL4A2, COL4A3, COL4A4, COL4A5, COL4A6, COL5A1, COL5A2, COL5A3, COL6A1, COL6A2, COL6A6, COL7A1, COL8A1, COL9A1, COL9A2, COL9A3, COPA, CSF1R, CX3CR1, CXADR, CXCL8, DLL1, EFNA1, EFNA3, EFNA4, EFNA5, EFNB2, EGF, EGFR, EPHA2, EPHA3, EPHA4, EPHA8, EPHB1, EPHB2, EPHB6, EPOR, ERBB3, ERBB4, ESAM, F10, FAM3C, FGF1, FGF17, FGF2, FGFR1, FLT1, FN1, GDF11, GLRA2, GPR37, GPR37L1, GRIN2A, GRIN2B, GRIN2D, GRN, HCRT, HGF, HLA-C, HLA-DPA1, HLA-DPB1, HLA-DRB1, ICAM1, ICAM2, IGF1, IL15, IL16, IL1B, INHA, JAG1, JAM2, JAM3, KDR, KIT, L1CAM, LAIR1, LAMA3, LAMC1, LAMP1, LGALS9, LGR5, LIFR, LRP6, LTBR, MDK, MERTK, MET, MIF, MST1, MSTN, NECTIN1, NECTIN2, NOTCH1, NOTCH2, NPFFR1, NPR2, NRG1, NRG2, NRG3, NRP1, NRP2, NTRK1, OSMR, PDGFA, PDGFB, PDGFRA, PDGFRB, PECAM1, PGRMC2, PLAUR, PLD2, PLXNB1, PLXNB2, PLXNC1, PODXL, PROS1, PTN, PVR, RSPO2, SEMA3E, SEMA4A, SEMA7A, SIRPA, SPP1, TFRC, TGFB1, TGFB2, TGFB3, THY1, TNC, TNF, TNFRSF10A, TNFRSF10B, TNFRSF13C, TNFRSF1A, TNFRSF1B, TNFSF10, TNFSF12, TTR, TYRO3, UCN, VEGFA, VEGFD, VGF, VTN, WNT3

Column: Table4.XLSX-TableS4_Cellular_Interaction_Ne-To
Caption: Click here for additional data file
Genes (168): ACKR1, ADGRV1, ADRB2, AGER, AIMP1, ALCAM, ALK, ALOX5AP, ANTXR1, APP, AREG, ARF1, AXL, BMP6, BMP7, BMPR1A, BTC, C3AR1, C5AR1, CADM1, CADM3, CADM4, CCL28, CCL4L2, CCR1, CD226, CD38, CD44, CD47, CD96, CELSR2, CKLF, CLEC2D, COLEC12, COPA, CRHR2, CX3CL1, DAG1, DDR1, DLL3, DPP4, EFNA3, EFNA4, EFNA5, EFNB1, EFNB2, EGF, ENTPD1, EPB41L1, EPHA2, EPHA3, EPHA4, EPHA5, EPHA7, EPHA8, EPHB1, EPHB2, ERBB3, ERBB4, ESAM, FAM3C, FGF23, FGF7, FGF9, FGFR1, FGFRL1, FLT1, FPR1, FZD1, GAS6, GDF10, GDF11, GPI, GRIN2B, GRIN2C, GRN, HAVCR2, HBEGF, HCRTR2, HGF, IDE, IGF1R, IL15RA, IL16, IL34, INHBA, INHBB, ITGAL, JAG1, JAG2, JAM3, KDR, KITLG, KLRG1, L1CAM, LGR4, LGR6, LILRB4, LRP1, LSR, LTB, MET, MIF, MRC2, MS4A4A, MST1R, MSTN, NAMPT, NCAM1, NECTIN1, NECTIN2, NECTIN3, NETO2, NGFR, NOTCH1, NOTCH2, NPPC, NPVF, NRG1, NRG4, NTRK1, OGN, OSM, PDGFC, PDGFD, PDGFRA, PDGFRB, PGF, PLXND1, PSAP, PTGER4, PTN, PTPRK, PTPRS, PTPRZ1, RARRES2, RIPK1, RPS19, RSPO2, SELL, SEMA3A, SEMA3C, SEMA3F, SEMA4C, SEMA4D, SEMA6D, SEMA7A, SIGLEC10, SLC1A5, SLC7A1, SORL1, SORT1, TGFA, TGFB1, TGFBR3, TNFRSF12A, TNFRSF14, TNFRSF1A, TNFRSF1B, TNFRSF25, TNFSF10, TNFSF13B, TNFSF9, TYRO3, VEGFA, VEGFB, VEGFC, VSIR

Column: Table1.XLSX-gene_markers-gene
Caption: Click here for additional data file
Genes (1123): A2M, AAK1, ABCA4, ABCA5, ABCA7, ABCB11, ABCC5, ABI3BP, ABL2, ABLIM1, ACAP2, ACSL3, ADAM22, ADAM23, ADAMTS17, ADAMTS3, ADCY1, ADCY2, ADCY8, ADD2, ADD3, ADGRB3, ADGRL2, ADGRL3, ADGRV1, ADK, AEBP2, AFDN, AFF1, AFF2, AFF3, AGAP1, AGBL4, AGL, AGTPBP1, AHCYL2, AHI1, AIPL1, AKAP12, AKAP6, AKAP9, AKT3, ALK, AMPH, ANGPTL1, ANK2, ANK3, ANKRD17, ANKRD28, ANKRD33B, ANKRD36, ANKRD37, ANKRD44, ANKS1B, ANO2, AP2M1, APBA1, APBB2, APLP2, APOE, APP, ARFGEF1, ARGLU1, ARHGAP21, ARHGAP24, ARHGAP26, ARHGAP29, ARHGAP32, ARHGAP44, ARHGEF11, ARHGEF12, ARHGEF28, ARHGEF9, ARID1B, ARL15, ARMC9, ARR3, ARRDC3, ASAP1, ASH1L, ASIC2, ASPH, ASTN2, ATP1A1, ATP1B1, ATP1B3, ATP2B1, ATP2C1, ATP5F1E, ATP5MC2, ATP5ME, ATP5MJ, ATP6V0A1, ATP6V0D2, ATP8A1, ATP8A2, ATRNL1, ATRX, ATXN1, AUTS2, B2M, B3GAT2, BACH2, BASP1, BAZ2B, BBS9, BCAS3, BCL6, BCO2, BHLHE40, BICD1, BICDL1, BIRC6, BLTP1, BMPR1B, BNIP3L, BRAF, BRWD1, BTBD9, BTG2, C9orf72, CA1, CA10, CACNA1A, CACNA1B, CACNA1C, CACNA2D1, CACNA2D3, CACNA2D4, CACNB2, CACNG3, CADM1, CADM2, CADPS, CAMK1D, CAMK2D, CAMKMT, CAMSAP1, CAMTA1, CC2D2A, CCDC82, CCN1, CCNH, CCNL1, CCSER1, CD47, CD74, CD9, CDC42BPA, CDC42EP4, CDH11, CDH12, CDH18, CDH2, CDH20, CDH23, CDK14, CDKAL1, CECR2, CELF2, CELF4, CEMIP2, CEP164, CEP85L, CHCHD10, CHCHD2, CHD9, CKB, CKMT1B, CLASP1, CLASP2, CLCN3, CLEC2L, CLK1, CLSTN2, CLU, CNGA1, CNGB1, CNGB3, CNTN1, CNTN4, CNTN5, CNTNAP2, CNTNAP5, COBLL1, COL11A1, COL18A1, COL23A1, COL4A3, COL9A2, COLEC12, CORO6, COTL1, COX4I1, COX5B, COX6B1, COX6C, COX7A2, COX7C, COXFA4, CPA6, CPE, CPEB3, CPEB4, CPLX1, CRABP1, CRB1, CREB5, CRYAB, CSPP1, CSRNP3, CTNNA2, CTNND2, CYB5R3, DAAM1, DAB1, DACH1, DCAF1, DCDC1, DCLK1, DDIT3, DDX17, DDX5, DENND2B, DENND4A, DGKB, DGKG, DGKI, DIAPH2, DKK3, DLG1, DLG2, DLG5, DLGAP1, DLGAP2, DMD, DNAAF9, DNAJC13, DNM1, DNM3, DOCK10, DOCK3, DOCK4, DOCK8, DOK6, DPF3, DPP10, DPP6, DPYSL2, DPYSL3, DSCAM, DSCAML1, DST, DUSP1, DYNC1I1, DZIP3, EBF1, ECHDC2, EDIL3, EEF1A1, EFHC1, EFNA5, EFR3A, EFR3B, EGFLAM, EGR1, EIF1, EIF4G3, ELAVL2, ELF2, ELP4, EMB, EML5, EML6, ENO2, ENOX1, EPAS1, EPB41, EPB41L2, EPB41L3, EPHA3, EPHA6, EPS8, ERBB4, ERBIN, ERC1, ERC2, ESPN, ESRRG, ESYT2, EVL, EXOC4, EXOC6B, EYS, FAF1, FAIM2, FAM135A, FAM135B, FAM168A, FAM78B, FAU, FBXL17, FBXL7, FBXO32, FBXO44, FCHSD2, FDFT1, FER, FGD4, FGF1, FGF12, FGF14, FGF9, FHIP1A, FHIT, FHOD3, FLT1, FMN1, FMN2, FMNL2, FOCAD, FOS, FOSB, FOXP2, FRMD3, FRMD4A, FRMD4B, FRMD5, FRMPD1, FRMPD2, FRMPD4, FRY, FRYL, FRZB, FSD1L, FSTL5, FTH1, FTL, FTO, GABRB1, GABRB3, GABRG3, GADD45B, GALNT13, GALNTL6, GAPDH, GAS6, GDAP1, GFAP, GLMN, GLS, GLUL, GNAS, GNAT1, GNB1, GNB3, GNGT1, GOLGA4, GPATCH8, GPC1, GPC5, GPC6, GPHN, GPM6A, GPM6B, GPR158, GPX3, GPX4, GRAMD1B, GRB10, GRIA1, GRIA2, GRIA3, GRIA4, GRID2, GRIK1, GRIK2, GRIN1, GRIP1, GRM5, GRM6, GRM7, GRM8, GSK3B, GSTP1, GUCA1A, GUCA1B, GUCA1C, GUK1, GULP1, H3-3B, HAGHL, HCFC1R1, HCN1, HDAC4, HDAC9, HECW1, HECW2, HERC1, HES1, HIBCH, HIF3A, HIPK2, HIVEP3, HK1, HKDC1, HLA-DRA, HMCN1, HMGB1, HMGN1, HMGN2, HMGN3, HNRNPA2B1, HNRNPDL, HNRNPH1, HS6ST3, HSF4, HSP90AB1, HSPA1A, HTRA1, ID2, ID3, ID4, IDI1, IER2, IGSF11, IL1RAPL1, IL1RAPL2, IMMP2L, IMPG1, INPP4B, IP6K2, IQCJ-SCHIP1, IQGAP2, IQSEC1, IQSEC3, ITPR2, JAKMIP2, JARID2, JAZF1, JMJD1C, JUN, JUNB, KANK1, KAZN, KCNB2, KCNC2, KCNH5, KCNH7, KCNIP4, KCNJ3, KCNJ6, KCNMA1, KCTD8, KDM4C, KHDRBS2, KHDRBS3, KIAA0825, KIAA0930, KIAA1217, KIF1B, KIF21A, KIF2A, KIF3A, KIF5A, KIF5C, KIFAP3, KLF6, KLHL29, KLHL32, KMT2C, KMT2E, KPNA3, KTN1, LARGE1, LDLRAD4, LENG8, LGR4, LHFPL3, LHFPL6, LIMCH1, LINGO2, LMOD1, LPCAT2, LPCAT4, LPP, LRBA, LRCH1, LRFN2, LRFN5, LRMDA, LRP1B, LRP4, LRRC39, LRRC4C, LRRC7, LRRFIP2, LRRIQ1, LRRTM4, LSAMP, LSS, LUC7L3, MACF1, MACROD2, MAGI1, MAGI2, MAGI3, MAK, MALT1, MAML2, MAML3, MAP1B, MAP2, MAP3K13, MAP3K9, MAP4, MAP4K3, MAP4K4, MAP6, MAP7, MAPK4, MAPK8, MAPRE2, MAPT, MAT2A, MBD5, MBNL2, MBOAT2, MCC, MCF2L2, MDGA2, MDM4, MED13L, MEF2A, MEF2C, MEGF11, MEGF9, MEIS1, MEIS2, MFSD11, MGAT5, MICAL2, MICU2, MID1, MIDN, MKLN1, MKNK2, MLLT10, MLLT3, MLXIP, MPP4, MPPED2, MPRIP, MRPL55, MRTFA, MSH2, MSI2, MSR1, MSRA, MT-ATP6, MT-ATP8, MT-CO1, MT-CO2, MT-CO3, MT-CYB, MT-ND1, MT-ND2, MT-ND3, MT-ND4, MT-ND4L, MT-ND5, MT1E, MT1G, MT1M, MT2A, MTHFD1L, MTUS1, MTUS2, MVD, MXD1, MXI1, MYCBP2, MYL4, MYL6, MYO10, MYO3A, MYO3B, MYO5A, MYO6, MYT1L, N4BP2L2, NAALAD2, NAALADL2, NALF1, NAV2, NAV3, NBEA, NCALD, NCAM1, NCKAP5, NCOA1, NCOA2, NDFIP1, NDRG1, NDRG4, NDUFA1, NDUFB1, NDUFB2, NEBL, NEDD4L, NEFL, NEGR1, NEK1, NEK10, NETO1, NF1, NFIA, NFIB, NIN, NKAIN2, NLGN1, NLK, NMNAT2, NOVA1, NPAS3, NR4A1, NR4A3, NR6A1, NRCAM, NRG1, NRG3, NRL, NRXN1, NRXN3, NTM, NTRK2, NUDT4, NYAP2, OGA, ONECUT1, ONECUT2, OOEP, OPCML, OPN1LW, ORMDL1, OXR1, P2RY14, PACS1, PAFAH1B1, PAK5, PALLD, PAM, PARD3, PARD3B, PATJ, PAX2, PAX6, PBX1, PBX3, PCBP3, PCBP4, PCDH11Y, PCDH15, PCDH9, PCLO, PCM1, PCNX4, PCP2, PCP4, PCSK1N, PCSK2, PCSK5, PCSK6, PDC, PDE1C, PDE3A, PDE4B, PDE4D, PDE5A, PDE6A, PDE6G, PDE6H, PDXDC1, PDZD2, PEAK1, PER1, PER3, PEX5L, PFDN5, PGM2, PHACTR1, PHC2, PHIP, PHLPP1, PHYHIPL, PIAS1, PICALM, PIK3R1, PIP5K1B, PITPNC1, PKD1, PKHD1, PKM, PKP4, PLA2G5, PLA2R1, PLCB1, PLCB4, PLCH1, PLCH2, PLEKHA5, PLEKHA6, PLEKHB1, PLEKHD1, PLXDC2, PLXNA2, PNISR, POGZ, POLR2L, PPFIA2, PPM1E, PPM1L, PPP1R9A, PPP2R2B, PPP2R5E, PPP3CA, PPP3CC, PPP4R4, PPP6R3, PRCD, PRELID2, PREPL, PRICKLE2, PRKACB, PRKCA, PRKCB, PRKD1, PRKG1, PRKN, PRMT9, PROM1, PRR16, PRTG, PRUNE2, PSD3, PTEN, PTK2, PTMA, PTMS, PTN, PTPN13, PTPN4, PTPRD, PTPRG, PTPRJ, PTPRM, PTPRN2, PTPRO, PTPRR, PTPRS, PUM2, PUM3, PVALB, PXDNL, QKI, QTRT1, R3HDM1, RAB11A, RAB3GAP1, RAB41, RABGAP1L, RABL3, RACK1, RALGAPA1, RALGAPA2, RALGPS2, RALYL, RAP1GAP, RAP1GAP2, RAP1GDS1, RAPGEF2, RAPGEF4, RARB, RASAL2, RASD1, RASGEF1B, RASGRF2, RASSF4, RASSF8, RBFOX1, RBFOX2, RBM39, RBM6, RBP3, RBPMS, RCVRN, RELL2, RERE, REV3L, RGR, RGS1, RGS11, RGS6, RGS7, RHBDL3, RHEB, RHO, RHOB, RHOBTB1, RHOT2, RICTOR, RIMS1, RIMS2, RIN2, RLBP1, RNF130, RNF144A, RNF150, ROBO2, ROM1, ROR1, RORA, RORB, RP1, RPGRIP1, RPL10, RPL11, RPL13, RPL14, RPL15, RPL18, RPL19, RPL23A, RPL24, RPL27, RPL27A, RPL28, RPL29, RPL30, RPL31, RPL32, RPL34, RPL35A, RPL36, RPL37A, RPL38, RPL41, RPL8, RPLP1, RPLP2, RPS13, RPS14, RPS15, RPS16, RPS19, RPS2, RPS23, RPS24, RPS25, RPS27A, RPS28, RPS29, RPS3, RPS4X, RPS5, RPS6, RPS6KA2, RPS7, RPS8, RPS9, RTN1, RTN3, RTN4, RUFY3, RUNDC3B, RYR2, RYR3, SAG, SAMD12, SAMD5, SAMSN1, SASH1, SAT1, SBF2, SCAPER, SCN1A, SCN3A, SDK1, SELENOW, SEMA5A, SEMA6A, SEMA6D, SEPTIN4, SEPTIN7, SEPTIN8, SERF2, SERINC5, SESTD1, SETD5, SFMBT2, SGCD, SGCZ, SGIP1, SH3GL2, SH3GL3, SH3PXD2A, SHANK2, SIK2, SIK3, SIPA1L1, SKP1, SLC12A2, SLC1A3, SLC1A7, SLC24A2, SLC25A37, SLC29A4, SLC2A13, SLC35F1, SLC44A1, SLC4A10, SLC4A3, SLC4A4, SLC4A7, SLC6A6, SLC8A1, SLC9A9, SLITRK2, SMAD2, SMPD3, SMTN, SMYD3, SNAP25, SNAP91, SNCG, SNRNP70, SNTG1, SNTG2, SNX29, SORBS2, SORCS1, SORL1, SOS1, SOX5, SOX6, SPAG16, SPARCL1, SPOCK1, SPOCK3, SPON1, SPP1, SPTAN1, SPTBN1, SPTBN4, SRGAP2, SRGAP2B, SRP14, SRPK2, SRRM2, SRRM3, SRRM4, SRSF10, SRSF2, SRSF3, SRSF5, SRSF6, SRSF7, SSBP2, SSH2, SSX2IP, ST18, ST6GALNAC5, STAC2, STARD13, STK33, STK35, STMN1, STMN2, STRADB, STRBP, STXBP1, STXBP5, STXBP5L, SUMF1, SUPT3H, SYNE1, SYNPR, SYT1, TAFA4, TAGLN3, TANC1, TANC2, TAOK3, TBC1D5, TCERG1L, TCF12, TCF4, TENM2, TENM4, TEX14, TF, TFAP2B, THOC2, THRB, THSD7A, THSD7B, THY1, TIAM1, TIAM2, TJP1, TLE4, TLN2, TMA7, TMEFF2, TMEM108, TMEM145, TMEM178B, TMEM232, TMEM244, TMSB10, TMTC2, TNC, TNIK, TNKS, TNR, TNRC6A, TNRC6B, TOB1, TOM1L1, TOMM7, TPI1, TPM1, TPM3, TPT1, TRA2A, TRA2B, TRAPPC9, TRDN, TRIM9, TRIO, TRMT11, TRPM1, TRPM3, TSC22D1, TSPAN5, TTBK2, TTC19, TTC28, TTC3, TTC7B, TTLL5, TUBB2B, TUBB4B, TULP1, TUT4, UBA52, UBAP1L, UBB, UBC, UBE2E2, UBE2H, UBR2, UBR3, UBXN4, UCHL1, ULK3, UNC13B, UNC13C, UNC5C, UNC5D, UNC79, UQCR10, UQCRB, UQCRH, UQCRQ, USH2A, USP24, USP32, USP34, USP39, USP9Y, UTRN, VAT1L, VEGFA, VGLL4, VOPP1, VPS13B, VPS13C, VWA8, VWC2, WDR45, WIF1, WSB1, WWC1, WWOX, XKR4, XKR6, XPO1, XYLT1, YPEL2, ZBTB20, ZCCHC7, ZDHHC14, ZEB1, ZEB2, ZFAND3, ZFAND5, ZFHX3, ZHX2, ZMAT4, ZMYND19, ZMYND8, ZNF292, ZNF326, ZNF331, ZNF385B, ZNF385D, ZNF536, ZNF638, ZNF804A, ZNF804B, ZPBP, ZSWIM6

Column: Table3.XLSX-Cone_Subcluster_DEGs-gene
Caption: Click here for additional data file
Genes (111): ABLIM1, ACBD6, ADGRL2, ADGRL3, AGAP1, AGPAT3, AKAP6, ALK, ANK1, ARHGAP32, ARR3, ASIC2, ATOSA, ATP6V0D2, AUTS2, BICD1, CACNA2D3, CC2D2A, CCDC136, CCDC6, CCSER1, CDIN1, CLTB, CSRNP3, DDX10, DLG2, DLGAP2, DMD, DOCK8, DPF3, DPYSL3, DST, DYNC1I1, ECT2, EDIL3, EFNA5, EPB41, EXOC2, FMN1, FRY, GMDS, GPC5, GRIP1, GUK1, HS3ST5, HYDIN, JAG1, KCNAB1, KCNB2, KCNH6, KCNMA1, KIAA1217, LCORL, LINGO2, LIPG, LRRTM4, MAML3, MAP2, MSR1, MYO3B, NRG1, NRXN3, NTM, OPN1LW, OPN1SW, OXR1, PCDH9, PCP4, PDLIM5, PEX5L, PFKFB3, PLCL1, PLXDC2, PPEF2, PSD3, PTH2R, PTPRD, RAB28, RGS20, RIN2, RND3, ROBO2, RORA, RP1, RYR2, SAG, SAMD5, SFMBT2, SGCD, SGK3, SLC24A4, SLC9C2, SPAG16, SPHKAP, TAOK3, TBC1D4, TENM2, THEM4, THSD7B, TMEM108, TOP6BL, TRPM3, TTR, UBE2E2, UPB1, VWC2, WDR47, ZMYND19, ZNF780B, ZNF787, ZPBP

Column: Table3.XLSX-BC_Subclusters_DEGs-gene
Caption: Click here for additional data file
Genes (490): AANAT, ABCA4, ABCA5, ABCD2, ABLIM1, ADAM23, ADARB2, ADCY2, ADGRB3, ADGRL2, ADGRL3, ADGRV1, AFF1, AGAP1, AGBL4, AHI1, AIPL1, AKAP9, ANGPTL1, ANK3, ANKS1B, ANO2, AP3S1, APC, APLP2, ARHGAP21, ARHGEF9, ARL3, ARMC9, ASIC2, ATP2B1, ATP5ME, ATP8A2, ATRNL1, ATXN1, AUTS2, B4GALT6, BACH1, BAZ2B, BBS9, BCAS3, BCAT1, BTBD9, CA10, CABP2, CABP5, CACNA1G, CACNA2D1, CACNB2, CADM1, CADM2, CADPS, CALM1, CAMK1D, CAMK2D, CAMK4, CAMTA1, CARMIL1, CASZ1, CCDC136, CCDC88A, CCSER1, CCSER2, CD47, CDH12, CDH2, CDH20, CDHR1, CDHR3, CDKAL1, CELF2, CEP112, CFL1, CHD9, CKB, CLMB, CNGA1, CNGB1, CNTN1, CNTN4, CNTN5, CNTN6, CNTNAP2, CNTNAP5, COL19A1, COL4A3, COX7A2, COX7B, CRX, CSMD1, CSMD3, CSRNP3, CSTB, CTNNA2, CTNND2, DAB1, DCC, DDIT4, DENND4A, DGKB, DGKI, DISC1, DLG2, DLGAP1, DMD, DNM3, DOCK3, DOCK4, DOK5, DOK6, DPP10, DPP6, DPY19L2, DPYSL3, DSCAM, DSCAML1, DST, EDIL3, EFR3A, EHBP1, ELOVL4, ENO2, ENOX1, EPB41, EPB41L2, EPB41L3, EPHA3, ERBB4, ERC2, ESRRG, EVL, EXOC4, EYS, FAIM, FAM135B, FAM169A, FAM3C, FBXL7, FGF1, FGF12, FGF14, FMN1, FMNL2, FRMD3, FRMD4A, FRMD5, FRY, FSTL5, FTH1, GABRB3, GABRR2, GABRR3, GALNT13, GALNT7, GALNTL6, GAPDH, GNAO1, GNAT1, GNB1, GNB3, GNG13, GNGT1, GPC6, GPM6A, GREB1L, GRIA1, GRIA2, GRIA4, GRID2, GRIK1, GRM5, GRM6, GRM7, GUCA1A, GUCY1A1, GUK1, HCN1, HDAC9, HMGN1, HMGN3, HS3ST4, HS3ST5, HSP90AA1, HSPA1A, IFI27L2, IMPG1, IMPG2, INPP4B, IQCJ-SCHIP1, ISL1, ITGAV, JARID2, KALRN, KCNAB1, KCNB2, KCNH5, KCNH6, KCNH7, KCNIP4, KCNJ2, KCNMA1, KCNV2, KCTD16, KDM4C, KHDRBS2, KIAA1217, KIF13A, KIF21A, KIRREL3, LAPTM4B, LDB2, LENG8, LHFPL3, LIMCH1, LIN7A, LINGO2, LPGAT1, LRP1B, LRRC7, LRRTM4, LRTM1, LSAMP, LUC7L3, MACROD2, MAGI1, MAK, MAML2, MAN1A1, MAP2, MAP3K5, MAPK8, MBNL2, MCC, MCF2L2, MCTP2, MDGA2, MED13L, MEIS1, MEIS2, MFGE8, MGAT4C, MOK, MPP4, MPPED2, MSI2, MSR1, MT-CO1, MT-CO2, MT-CO3, MT-ND1, MT-ND4, MTUS2, MYL6, MYO9A, NALF1, NBEA, NCAM1, NCKAP5, NDUFA1, NEBL, NEGR1, NETO1, NFIA, NFIB, NLGN1, NOVA1, NPAS3, NPHS1, NPTN, NR2E3, NRCAM, NRG1, NRG3, NRL, NRXN1, NRXN3, NSG1, NTM, NTNG1, NTRK3, NUP93, NYAP2, OLFM3, OOEP, OPCML, OSBP2, OSBPL9, OXR1, PATJ, PCBP4, PCDH11X, PCDH15, PCDH7, PCDH9, PCLO, PCMTD2, PCP2, PCP4, PDC, PDE10A, PDE1A, PDE1C, PDE3A, PDE4B, PDE6A, PDE6B, PDE6G, PDZRN4, PEA15, PER3, PGM5, PHACTR1, PIAS1, PKP4, PLCB4, PLCD4, PLEKHA5, PLXDC1, PLXDC2, PLXNA4, PPEF2, PPM1E, PPM1L, PPP2R2B, PPP3CA, PRCD, PRELID2, PRKCA, PRKCB, PRKCE, PRKG1, PROM1, PROX1, PRR16, PTPN13, PTPRD, PTPRG, PTPRM, PTPRO, PTPRR, PTPRT, RAB11A, RACK1, RALGAPA2, RALYL, RAP1GAP, RAPGEF5, RASAL2, RASGEF1B, RASGRF2, RAX2, RCVRN, RDH12, REEP6, RELN, REPS2, RERE, RGS16, RGS7, RHO, RHOT2, RIMS1, RIMS2, RNF150, ROBO1, ROBO2, ROM1, RORA, RORB, RP1, RPL13A, RPL15, RPL18A, RPL21, RPL23, RPL27A, RPL28, RPL35, RPL36, RPLP2, RPS16, RPS18, RPS6, RPS8, RUNX1T1, RYR2, SAG, SAMD3, SAMD5, SAMSN1, SASH1, SAT2, SCAPER, SCN1A, SDK1, SEMA3A, SEMA3E, SERPINI1, SET, SFMBT2, SGCD, SGIP1, SGMS1, SIK3, SLC12A2, SLC1A2, SLC1A7, SLC23A2, SLC24A2, SLC24A3, SLC24A4, SLC35F1, SLC35F4, SLC38A1, SLC44A5, SLC4A10, SLC4A7, SLC6A6, SLC8A1, SLIT2, SMIM36, SNAP25, SNTG1, SORBS2, SORL1, SOX5, SOX6, SPCS1, SPINK4, SPOCK3, ST18, ST6GALNAC3, ST6GALNAC5, SYNE1, SYNE2, SYT1, TAFA4, TANC2, TAOK3, TAX1BP1, TCF4, TENM2, TENM3, THRB, THSD7A, THSD7B, TLCD3B, TLE4, TLL1, TMEM108, TMEM132D, TMEM178B, TMEM196, TMEM244, TMSB4X, TMTC2, TNRC6B, TOX, TRPM1, TRPM3, TSPAN5, TTC28, TTC3, TTC39C, TTN, TTR, TULP1, UBXN4, UNC13B, UNC13C, UNC5D, UNC79, USH2A, UTRN, VOPP1, VSX1, VWC2, XKR4, YBX1, ZBTB20, ZCCHC7, ZFHX3, ZNF326, ZNF385B, ZNF385D, ZNF536, ZNF608, ZNF804A, ZNF804B, ZPBP
